Gene lists read by software from the paper's tables and supplementary files (Rummagene). Names were converted to human gene symbols, whatever the organism studied; row order is not kept.

Genes (22): GADD45B MIA CCNE1 SOD2 MRPL19 BAG1 SIT1 SERPINE1 RASGRP1 PCGF2 CCNB1 EOMES TNS1 HSPD1 FKBP1A SMARCE1 GPR160 ESR1 CD44 FOXA1 CXXC5 TUBB3
Column: v1.xml-Table_2-Gene

Genes (16): ESR1 GPR160 BAG1 FA2H CYLD CCNE1 TNS1 SMARCE1 TUBB3 GADD45B SLC9A2 GSPT1 EOMES CD44 IL2RB RASGRP1
Column: v1.xml-Table_3-Gene

Genes (7): EOMES SLC9A2 SOD2 TNS1 FA2H GSPT1 RASGRP1
Column: v1.xml-Table_4-Gene

Paper: PMC7195858
